Gene lists read by software from the paper's tables and supplementary files (Rummagene). Names were converted to human gene symbols, whatever the organism studied; row order is not kept.

Genes (9): ACKR3, C11orf86, CCN5, DAG1, DEFB1, GABARAPL1, RILP, SIK1, SYT12
Column: BMRI2019-3638469.nxml--Genes_Name
Caption: A total of 2**3**  Top 10 differentially expressed downregulated genesDAG1AP000275.65GABARAPL1C11orf86SYT12DEFB1RILPSIK1ACKR3WISP2

Paper: PMC6463615
